Source: Rummagene, which extracts columns of genes from supplementary tables. Genes are given as human symbols even where the study used another organism, and not in the table's order.

Genes (10): BMAL1, PER1, IL10, IL6, LGR5, TPH1, AIFM1, GAPDH, BMI1, CLOCK
Column: Table_1.docx-0-Gene
Caption: expression and data were analyzed using the 2-ΔΔCT method. Primer pairs are listed in **Table S1**  Click here for additional data file

Paper: PMC8718905
